Gene lists read by software from the paper's tables and supplementary files (Rummagene). Names were converted to human gene symbols, whatever the organism studied; row order is not kept.

Genes (10): HECW1, HECW2, IFNB1, ITCH, NEDD4, NEDD4L, SMURF1, SMURF2, WWP1, WWP2
Column: 41467_2019_10177_MOESM3_ESM.xlsx-Sup_figure_4-Unnamed_3
Caption: Source Data

Paper: PMC6546747
